Paper: PMC5879450
Source: Rummagene, which extracts columns of genes from supplementary tables. Genes are given as human symbols even where the study used another organism, and not in the table's order.

Column: table_1.docx-0-Cluster_A_1
Caption: Click here for additional data file
Genes (17): GTF2E2, IL23A, HECTD1, HSP90B1, CNPY4, HLA-DMB, EXOSC6, HLA-C, DENND4C, BAG1, ATL2, FBXO9, HLA-B, FAM53C, HLA-A, EIF4E2, GADD45B

Column: table_1.docx-0-Cluster_A_2
Caption: Click here for additional data file
Genes (16): HLA-C, FAM53C, EXOSC6, HLA-DMB, ATL2, DENND4C, EIF4E2, HLA-B, HECTD1, GADD45B, HLA-A, HSP90B1, FBXO9, CNPY4, GTF2E2, BAG1

Column: table_1.docx-0-Cluster_A_5; table_1.docx-0-Cluster_A_6
Caption: Click here for additional data file
Genes (19): MT2A, MYD88, LMLN, PML, PLA2G12A, POLE4, KLHL6, IDH3G, PTPN6, IRF7, ORC2, PDCD4, NAPRT, NSD1, NAP1L5, PDZK1, MT1F, NCAPH2, RBBP6

Column: table_1.docx-0-Cluster_A_9
Caption: Click here for additional data file
Genes (19): PUS7L, TNIP2, RNF31, TRIM52, RNASEH2C, WAS, SCO2, USP40, TAF1, ZFP36, RMND5A, WWP2, TAX1BP1, SWT1, TRIM26, RHBDF2, SP110, RAPH1, TTC33
